Gene lists read by software from the paper's tables and supplementary files (Rummagene). Names were converted to human gene symbols, whatever the organism studied; row order is not kept.

Genes (7): PPP1CA, FGFR1, CHRM4, FKBP1A, ADORA1, PDE5A, KDR
Column: main.nxml--Protein_targets
Caption: (KDR). Most of target proteins have role in angiogenesis which has been summarized in **Table 4**  Angiogenesis related protein targets as identified by online Swiss target prediction tool for the major compounds from crude stem extract of Rumex vesicariusLeucine-rich repeat serine/threonine protein kinase 2ADORA1ADORA2AADORA2BFKBP1ACHRM4KDRc-Jun N-terminal kinasePDE5APPP1CAPresenilin 1Presenilin 2FGFR1

Paper: PMC6997907
